Paper: PMC4350920
Source: Rummagene, which extracts columns of genes from supplementary tables. Genes are given as human symbols even where the study used another organism, and not in the table's order.

Column: pone.0118466.s003.xlsx-AncestryMarkers-Unnamed_1
Caption: African ancestral groups, AA and YRI, relative to European ancestral groups, EA and CEU; **S3 Data**  Ancestry-specific CpG sites and enriched gene functions.This provides the list of ancestry-specific CpGs and enriched gene functions.(XLSX)  Click here for additional data file
Genes (1211): SLC29A1, HPR, MIIP, OSR1, CLEC3A, PPME1, TUSC3, NPTX1, OPTN, OR2L13, TTR, EEF1D, TM4SF1, ZNF570, OSM, TEKT3, BNIP3, RXRA, OSBPL1A, LRRC59, GATA4, CNNM4, ANAPC13, TRPM6, LCN1, TMEM39B, NUP160, PTPN9, KIFBP, GNB2, DUSP16, EGR3, HDAC7, ARPC5L, CHRDL2, CDKL3, RPL26, ATOSB, TSPAN33, MSC, RBM19, NR3C2, EIF3L, DNAJC21, RNF40, HAMP, DEPDC1B, EHHADH, BPIFB4, GOLGB1, CD72, IMPDH1, KMT5C, IL7, TLE1, BRD1, XRCC1, HILPDA, MYCBP2, SCGB2A1, GDAP1L1, ZW10, CLMN, PIP4K2B, GSTM5, COL21A1, MRPL46, LYPLA1, SLC16A3, ZNF19, CLSTN3, RBM26, PTP4A1, MCC, TBC1D14, MEIS2, ASCL2, ESAM, ABCA5, ALOX15B, ARID3B, PACS1, FKBP14, DENND2D, ZNF512, ACAA2, CRAT, SDHC, KRTCAP2, HERPUD1, CD55, RPS5, EPHA2, NCS1, ARHGAP25, PRUNE2, CCDC110, C2CD2, RHOT2, ARHGEF39, KNL1, CHFR, SMPDL3B, TCTN2, RBM17, CASP9, AGRP, SPRR1A, PSG3, DHX37, CATSPER1, CCDC59, SECTM1, RAB11FIP2, SYNPO2, MMS22L, CDK10, ERBB2, SNCG, ZNF224, VCAN, PIP4P2, PTPRN2, EEF1B2, ADRA1B, ZIM2, APBA2, CHIT1, HSD17B12, TENT5B, KBTBD7, SHF, NUDT4, EBNA1BP2, PAFAH1B1, HSD17B11, GRM4, REV1, IFT27, ST3GAL3, PFN4, RNF8, SQSTM1, PHYHIP, MTCH2, PAX6, ME2, PSMB2, ESR1, TFPI2, MYB, ERCC6, JUNB, MFAP1, PSIP1, MYLK, FAF1, EIF4G1, RDX, CAP2, ARHGEF5, THEM4, HOXB4, RAC3, GSDMC, KCND3, ATP8A1, GPR75, FAM204A, HMGCS1, FLT3, GP2, RNF41, TBC1D10B, TBC1D20, PSME3, PPFIBP1, POLR3GL, TRAF3IP3, LTA4H, SFXN3, CD96, GPX3, AP1M1, SCAMP2, SOSTDC1, PMF1, SMPD1, ACTN2, NDUFA3, RYBP, PEX13, WBP1, CCNB2, TRIM52, SLAMF9, THAP6, ACKR1, YY1AP1, NPPA, ZBTB16, FOXA3, GSTM3, MT1F, IL9, MATCAP2, SLK, SNAP29, WLS, ZNF691, RNF220, SLC11A2, LAT, ZNF266, BCL2, GPM6A, FGF12, RHOJ, PSMD2, VDAC2, TBX21, MYO6, ATP13A4, MAGEL2, DNAJA3, WNT7B, ETS2, TPST1, CERS6, PAX4, TRPS1, PITPNM2, MYLIP, SPDYE1, GALR1, GNMT, CYP2A6, ATG12, ZDHHC5, TUBB6, BEND5, GRTP1, TKT, PML, MCM3, ALDH1L1, NDUFS1, HLA-G, RASA1, C1orf159, ZNF177, LZTS1, NPTN, RFT1, PHPT1, CSRNP2, LYPLA2, DNAJC18, ABCA2, CCM2L, RPP25, MEFV, DSC1, DGKQ, FBLN2, MEAF6, KCNJ6, EMG1, WNT1, ICAM3, TMED2, TWNK, RAD50, FGF9, CLEC4F, VMO1, MIGA2, MSANTD3, COPS8, FAM76A, ALG8, GNAS, UGGT1, GLG1, WNT6, CYP46A1, VAX2, LARGE1, ATF2, NCR1, NRAS, ITGAM, DDX17, GIMAP4, XAF1, TPSAB1, NXNL2, TWIST1, SCGB1D1, WNT10A, HOXD11, SMIM19, SBF1, LOXL1, SLC25A20, COL13A1, GCAT, ZNF107, INPPL1, ZNF280B, VPS26B, RRAS2, ENAH, THUMPD2, CYCS, TBC1D10A, OR2W1, ST6GAL2, MLNR, RNF43, TMEM204, KCTD7, MGMT, RNF167, WFDC10A, SEC23IP, TYW3, SYNE1, PRSS21, CHN1, SRRT, INTS5, MED22, AQP12A, ELAPOR1, NDUFB5, ZNF273, SF3A3, MLLT3, BBS9, AMDHD2, TAP2, LIMK2, RAD9A, TACSTD2, KIFAP3, HOXD1, POU3F1, MPHOSPH6, IZUMO2, LAX1, TPM1, IFNLR1, SOX11, BCL7A, CAMTA2, PRMT7, CLCN7, TTF1, FAM3C, C21orf58, SLC6A3, ITPKA, RUSC1, CNGA1, OCLN, RNF125, TMEM33, PHLDB3, CLDN11, GPR37, ZNF446, FCGRT, FLVCR1, AKIRIN2, KDM4A, CDC42BPB, ZBTB26, TBCC, MANEA, COX16, SPATC1L, HOMER3, HOXD3, CD28, STK11, TCF7, KIF1B, MRPL42, MRPL19, CD6, CRABP1, C22orf15, HAAO, RASSF1, MC3R, NNAT, ADRA1A, HSPA6, APC, BNIP3L, CCDC62, CLEC4G, CALR, CDKN2B, ALDH2, ARFGEF1, PAIP1, APOB, PPP1R3D, TTC16, TSC22D2, TAB1, MBP, KCNJ15, INTS12, RTRAF, SEMA3C, FOXC1, CRISPLD2, XYLT2, TOP2B, SPAG11B, TNS3, DUSP22, TAF1C, HAPLN4, LILRB2, LAD1, FAH, ACOX3, TUBA8, THOC1, TNFRSF12A, ANAPC5, GLP2R, CDC42EP5, FNTB, PPDPF, NFATC1, SERPINB8, MED1, ZNF875, CBFA2T3, GGCX, RTCA, ZNF561, KPNA1, MED6, CRY2, SAXO1, VHL, FKBP1B, ARFGAP3, ARL13B, HELZ, SF3B2, ZBED3, CD22, C9orf78, COLGALT1, TRERF1, DMPK, TMEM127, RGS5, VAMP2, AMDHD1, RASSF5, TNFRSF10D, CLDN7, ARL3, CFC1, CD63, AAAS, KCNIP2, COL7A1, RNF152, TRIP11, NPAS1, FHIT, LY9, WDR5B, RXFP3, MKNK2, UGDH, ECSIT, BASP1, NELFA, TCF12, KIF3C, RGS19, ARHGAP5, ATP6V0B, MAP2K5, RPE, SLC19A2, DYNLRB2, SUMO1, WRAP73, PLA2R1, SULF1, SUGP2, RIBC2, ZNF567, TLE2, RPL26L1, APOC2, AJAP1, PRKACA, CLPP, NAGA, PRSS35, TSPAN13, ANKRD46, SNX2, NMRK1, ENPP2, RSPO3, CFAP46, SEC23A, ZBTB22, TPSD1, VPS4A, MYDGF, SPIB, RBBP8, ISG20L2, ADORA1, SLC30A9, NSRP1, SMPDL3A, SOX17, FABP3, NUBP2, TMEM43, PRKAG2, GPRC5A, SETDB1, PRELID1, SPINT2, EPS15, COX11, WFDC3, MON1B, ALDH18A1, SCT, VPS37B, ZNF503, ORC5, SYT10, ZNF85, TJP3, CCL4L2, TSNARE1, ARHGEF7, CDKAL1, POP7, CD9, AGT, RRM1, RNF213, ZNG1A, ABHD16A, EIF2B2, FBXO28, ACAT1, SP1, DUSP10, VIPAS39, SNAP23, MTMR4, ZNF688, NOL6, CACNB4, SLC12A6, CASP8AP2, IL20RA, SCCPDH, ARHGEF12, ABHD6, TMEM100, MIPEP, SLC12A4, KLF10, SRMS, ACSM1, FOXP4, CTDSPL2, ERCC8, CTRC, PCOLCE2, GCFC2, ZNF343, ISYNA1, NOXA1, BCL2L2, YBX3, RCVRN, ST14, PDE1C, TNNI3, LZTS2, BRCA1, P4HTM, CD7, SCLY, ELOVL1, LSP1, FOXS1, RCAN3, CER1, SACK1C, TIMP2, ATP12A, SCP2, DSTYK, FOSL1, LSM2, ATAT1, PSMA6, FHL3, HTR3E, DPM2, CYP39A1, ESRP1, LSR, HNRNPA0, THBS2, RREB1, IFI30, ATAD1, FBXO22, AP1S1, CKM, AKR1C2, DHFR, CDH9, EXOC7, PIGV, HAVCR2, LIMD2, E2F6, CDK4, SAFB2, DNMT1, TENT4A, MED31, CHAD, PRKAG3, TMEM8B, IL33R, CHST13, TMEM129, ZCCHC7, ADRA1D, GJB2, TRAF7, KCTD17, LRRC17, NAA25, GLP1R, LAMTOR5, PLA2G4C, ZNF514, SLC22A12, SLC29A3, STK32C, MKRN1, PIK3CA, TBC1D3, ZSCAN26, NHERF1, CA6, ATP10A, DTNB, BRD8, DES, ESRP2, WDR37, AP4M1, IFIT2, TFEB, GNLY, UPF3A, CKAP5, RPH3AL, ZNF276, SHISA5, CUL2, RNF38, CLK2, PTMS, ZNF235, SPATA46, BPI, TCP11L2, STARD4, NRXN2, PINK1, MBTD1, PRKAR2A, MCHR1, PLAT, ZNF444, RFC1, PTGR3, PIK3R4, CAMKK2, STK38, CREB3L3, RAX, PPIA, ARF4, PUM1, DAB2IP, SLC36A1, ARHGEF1, MBD3, LDHAL6A, NOVA2, CLIP2, COX6C, SNX29, SLC6A1, CCNF, TOMM20L, OR10A4, COL11A1, TRIM15, NEDD1, PPP2R5D, MED23, CDK2, SLC43A1, FBXO7, SHROOM3, ADARB2, CCT3, ACOX1, BTG3, ZFYVE19, LOXL4, HOMER1, DUSP26, ASTN2, CTDNEP1, RBM15, MISP, CILK1, RAD54L, LAMC1, MELTF, EFCAB13, ZNF232, POLR3H, S100A10, BPIFA1, NABP2, SKAP2, DGKD, ADD2, POU3F3, MED19, PPIL1, SWT1, CDK2AP1, RHD, FANCG, PLAAT3, IFT88, LRATD2, CIART, CYP4F11, SEC63, PICALM, FMOD, CCND1, C12orf60, QPRT, SDC2, CLN3, DIRAS3, KRT24, CPNE9, ARID1A, POLR3D, ADIRF, TOB2, NUDT3, PROS1, TMEM45B, LAMB2, ZNF22, ACTB, LIN37, PRSS41, CSDC2, CEACAM4, ABTB2, PARPBP, NDN, C14orf39, EPX, PYCR1, RCOR1, EPB41L5, CIC, CGN, WDR31, MPLKIP, TMEM106A, FTH1, PXMP4, ABCC4, DPYSL4, TMEM61, DLL1, SBSN, PEX5, SCARB2, GFAP, TEP1, RGL2, GDPD1, STK40, STUB1, RNF6, TESK2, CCDC7, PECAM1, MYF6, FLT3LG, SLC2A3, ASCC3, HCK, CMTM8, LYL1, MUC1, AMOTL2, SLC8A2, FOXL2, NDUFS2, SYT7, C1orf198, PLCD1, IMMP2L, CBS, WDR54, SOFU1, FN3K, CD79A, ZNF8, TAF2, SLC12A2, SOX18, BNC1, TPSB2, GSN, ADCK1, R3HDM4, ZNF524, BZW2, SLC26A4, FLT1, SRP68, NCK1, KDM5B, SLC35B1, TDG, RPS6KA4, SOX30, PTPRN, CCL5, HOXC11, SHKBP1, NUDT5, RAB37, SP2, SIKE1, TTYH1, TGFBR2, USH2A, PON2, GNAZ, ADD1, NPDC1, ALPL, TTLL6, PGK2, CDKN1C, CCZ1B, HTR7, KRTCAP3, GNAI2, H4C8, F13A1, CYP2E1, TNFRSF21, KIN, KRT7, SEC31B, MC5R, GLE1, TRUB2, PIGQ, WDR76, LPL, MLX, KLHDC8B, HAPLN3, NUS1, EIF3K, MLXIP, SMG6, UNC45B, PAQR7, GUCY2D, SYNJ2BP, OVCA2, SLC7A11, GLRX3, TMEM115, F2RL3, PDE4B, BUB3, WDR49, RPS13, DPP4, MAGI2, SRP9, FAM91A1, PDAP1, REST, GLUD1, NDEL1, RELL2, NSD3, STMN1, ZNF83, FBXO25, TCF4, PITHD1, RTKN, C9orf85, SBNO2, DECR1, ACSBG1, LMOD1, ANKRD9, SCFD1, SPAG7, MEOX1, MRPL9, IGFALS, GTF2F1, PGLS, GALM, INTS9, CDC25C, PTPN1, MAPKAPK3, IGSF8, ATIC, BAG3, RSPH1, ILRUN, PDCL, XKR6, SIAH1, DAP3, RHEBL1, YPEL1, TLE3, F11, AP3S2, LCE2B, SEMA5B, CDC27, IFI6, SHMT2, AKAP9, SMARCAD1, DLL3, CCND2, MAN2A1, TRIM63, CBFB, OSER1, STAT5A, MYOF, BBS4, GJD4, SATB1, SLC31A1, TRIM38, SURF6, HOXA4, ANAPC4, C14orf93, GIT1, FSTL3, RHEB, GRB10, MYO1C, ANPEP, MCM9, PLEKHA1, KIZ, TRIB2, METTL27, ST3GAL2, EAF1, TNFRSF13C, MOB4, PDS5A, ING1, ECD, NDUFS3, YTHDC1, HOXB7, SGTB, QPCT, LTBP3, POPDC3, CA2, CHST2, UBAP1, ADAMTS8, EIF5, KCTD10, ADARB1, CS, ERLEC1, DMWD, EEF1G, ARFIP2, PPP1R8, SIRT6, C8orf34, ADAMTS6, RRAS, FCGR2A, RBBP9, ZBTB12, ADO, CDIPT, SHMT1, PF4, SPART, BCL2L12, USF1, DYNC1LI1, PABPC4, CNNM1, BAZ2A, APEX1, KRR1, PKD2L1, GCSH, KCNC3, RTN1, FAM13B, MXI1, APH1B, LRRC1, CTSW, PRCC, CDC16, LENG8, ZNF625, FOXD2, B3GAT1, AKR1A1, BAD, RFFL, BIRC2, FBXO30, ANXA5, RBM34, ALKBH7, LEMD3, ZNF703, TMBIM1, FOXN3, ABCB9, SLC30A6, C22orf31, VAV2, NCAM1, NFIX, MAPKAP1, ZBTB3, ITCH, LOC102724197, DPH3, TMEM97, COPB2, SURF2, DXO, SUSD6, ANP32E, MIS12, PPARGC1A, DDX23, ATP6V1H, SOCS1, RARG, NDUFA7, STAMBPL1, ARPC1A, ERLIN1, DSCC1, ITGA2, KCNK1, HSD17B2, SMPD3, GPLD1, GRP, MAT2A, BDKRB1, RPL23A, CDC7, HNF1B, DCPS, NRTN, FLVCR2, ERCC1, SNF8, CLDN5, KRT6C, PURG, MCM10, SEC14L3, KIRREL1, KIF22, RAC2, PCDHB8, CD226, TPR, MCAM, NPRL2, PSMD5, XPO1, C8A, AMACR, FXYD7, POLR1B, ORC4, WFDC5, RAD21, ZNF124, TIGAR, POFUT4, ESM1, MYCL, TRIO, SH3BGRL3, ARHGEF11, SYT17, BCR, NEUROG2, ZNF70, ZNF501, CREB1, TRAF3IP2, GNA11, SSU72, DNAH3, PHF2, HACD1, DPP8, CYP1A1, RIOX2, COL4A2, SOCS3, ZNF43, WT1, MEF2B, NACC2, EBF3, YIF1B, SLC1A2, FBXL8, PTGER1, PSMB10, TPD52L2, UNC80, AP2B1, ITGAD, COPG2, HES4, MRPL55, CTSZ, NKX6-2, KCNK12, OSTM1, ERC1, BACE2, STIM1, DCTN2, BLVRA, PVALB, EIF3G, ROPN1, PSMB6, TGFA, CARS1, MAPK7, PYCARD, MZF1, CNTN4

Column: pone.0118466.s003.xlsx-AncestryMarkers-Unnamed_37
Genes (67): BLVRA, LAX1, TMEM204, SOX30, CTSW, ARL3, TMEM43, ORC5, QPCT, GIMAP4, SCGB1D1, METTL27, TNS3, PLAT, HOXA4, DNAJC21, MYOF, OR2W1, OR2L13, SHROOM3, NDUFA3, SYNE1, CDK10, ZNF266, RHOJ, AMDHD1, TEKT3, APOC2, C22orf15, SCP2, FLVCR2, RGS5, ATP13A4, RSPH1, CARS1, BUB3, SOX18, NHERF1, CDC16, SPATC1L, OR10A4, PRUNE2, CMTM8, FMOD, NCS1, CLCN7, CNGA1, ZNF124, FANCG, ZFYVE19, TNNI3, WT1, KRTCAP3, SNCG, TTR, PSMD5, ACSM1, RIBC2, MBP, TACSTD2, ABCC4, FGF12, MC5R, TMEM61, TPM1, SOSTDC1, BPIFA1
